Gene lists read by software from the paper's tables and supplementary files (Rummagene). Names were converted to human gene symbols, whatever the organism studied; row order is not kept.

Genes (9): ZAP70, CD2, CD6, CD3D, CD3E, CD247, IL7R, SH2D1A, ITK
Column: fmed-08-812857.nxml--Unnamed_0
Caption: predicted to be targeted by different drug molecules, most of which are monoclonal antibodies (**Table 3**)  The list of drugs shows direct interaction with 9 genes associated with CD+T cell functioningITKCD2CD6CD247ZAP70CD3DSH2D1ACD3EGuideToPharmacology TTDIL7R

Genes (366): GAS6, AK4, PSG9, CEACAM1, JAK2, OLIG1, CFB, FYB1, KLRB1, CETP, STEAP4, SMARCD3, SOD2, SOCS1, VPS9D1, EPSTI1, P2RY14, LCN2, MSRB3, ATF3, GRIN3A, DYSF, FRMD3, TNFSF13B, EBF1, KREMEN1, CHMP5, GNG10, RTP4, IFIT5, GBP4, TMT1B, FBXO6, GBP3, EEIG1, CAMP, YME1L1, IL18R1, SAMD4A, FCRL2, IGF2BP3, RAB20, PDCD1LG2, COBLL1, SCARF1, ASAP2, CCR6, BMX, CACNA1E, AIM2, SLAMF8, S100A12, STX11, IFI35, PSTPIP2, TNFRSF25, PARP14, GADD45G, MMP9, BLK, LPCAT2, APOL2, VNN1, TREML1, MYL9, SIGLEC16, TLR8, CARNS1, CACNA1I, HIP1R, MCEMP1, VAMP5, IRF7, BACH2, C1QA, PMEPA1, CD274, SLC26A8, CD19, ETV7, LEPR, RSAD2, WARS1, H4C8, IFIH1, H2BC21, OASL, CCR2, CLYBL, SHISAL2A, FLVCR2, CLEC4D, CNIH4, H2BC5, C1QC, MAP7, PNKD, MEGF9, EPHA4, SLC22A4, VNN2, AQP10, ACKR3, PML, CD36, KCNJ15, CXCL10, ITGB5, PLSCR1, GZMK, LMNB1, TGM2, ASGR2, SUCNR1, OAS1, ROPN1L, CLEC4E, ITGB3, SLC6A12, LHFPL2, MARCHF1, C1QB, ASPHD2, HNMT, CASP4, CARD16, SH3BGRL2, SELP, MYOF, BANK1, TLR4, CDK5RAP2, TRIM22, PF4V1, NAMPT, EPG5, CD38, LY6E, ZNF540, PARP9, FAM20A, BPI, IFI44, AXIN2, LIN7A, BATF2, CXCR5, FLNB, LILRA5, TLR5, DRC2, FCRL3, LACTB, PLOD2, IL15, IFITM3, KLF12, GBP5, SORT1, IRAK3, CXCR3, CACNA2D3, OSM, SMN1, KIF1B, F5, TIFA, TNFAIP6, SAMD14, FAS, CAMK2N1, IL18RAP, CD96, SNX10, SOCS3, ALDH1A1, FCGBP, HPCAL4, SCO2, CD248, SYTL2, CEACAM6, IFIT2, TMEM51, TNFSF10, F2RL1, MTHFD2, TIMM10, TRIM69, CR1, FCMR, ZDHHC19, CD79A, TAP2, MAPK14, RNF213, MCTP2, IFIT1, GM2A, TYMP, STK3, IL23A, GUCY1A1, MAP3K20, ABCB1, TMEM158, CLIC3, RHOT1, AFF3, FCGR1A, ELANE, GCH1, BST1, HOXA9, HRK, SMCO4, DHRS9, H2AC20, ADM, H2AC21, CLEC12A, PGLYRP1, MGST1, LAP3, ASPRV1, MARCO, SIPA1L2, ST3GAL4, LTF, GPR183, PFKFB2, KLHDC8B, PFKFB3, MGAM, DISC1, APOL1, OSBPL10, MYLK, NECTIN2, QPCT, EPB41L3, XK, SIGLEC5, VPREB3, TGFA, P2RY10, MT1G, CEACAM8, ACTA2, CTTN, KLHL3, PSMB9, AP5B1, PSG3, GPR84, SERPING1, H2AJ, PROS1, SELENOM, GBP6, GPR141, C2, ACSL1, IL1B, MUC1, CD151, CRISPLD2, NOD2, GYG1, ANKRD22, MMP8, LCK, NLRC4, FCAR, TCF7, ID3, IFI6, GPR68, ITGA2B, TSPYL2, ADCY3, CA4, TRIM6, IFI44L, ALAS2, MCTP1, LRRN3, ABLIM1, DDX60L, HP, NMT2, WDFY3, CMPK2, HPSE, C9orf72, HERC5, MS4A1, TMEM140, DUSP3, GASK1B, KCNJ2, CIMAP1B, TCN2, ADGRG3, IFIT3, TMEM144, SERPINA1, ZNF438, GBP1, PLAUR, XAF1, SULT1B1, SEPTIN4, CALD1, CALHM6, CHPT1, OPLAH, SYTL4, NCR3, ANO9, OAS3, CASP1, PDE9A, HCAR3, USP32, HCAR2, CTDSPL, SPATS2L, TDRD9, LRRK2, IL1RN, SAMD9L, SH2D1B, UBE2L6, CASP5, REPS2, ARG1, CREG1, H3C4, CCR1, DDX60, SLC2A14, CD8B, APOL6, FPR2, ALPK1, TFPI, STAT1, ADAM28, DSC2, FCRLA, SPIB, PASK, DTX3L, ANXA3, DHRS12, LIMK2, HSPA6, CREB5, GK, BCL6, PRRG4, FFAR2, RAB24, NAIP, NELL2
Column: Table_1.XLSX-Table_2-Gene
Caption: expression bead chip (Illumina, Inc, USA). The detailed sample information is given in the **Supplementary Material Table 1**  Click here for additional data file

Genes (96): FCN1, PASK, KLRB1, CD79B, ASGR2, BST1, MARCO, IDO1, LAMP3, MAP4K1, FLVCR2, TXK, FCGR3B, TRIB2, GZMK, MS4A1, ASGR1, P2RY14, APOL6, CLEC2D, BLK, OSM, CXCL10, HPSE, TLR2, ZAP70, BACH2, UBASH3A, IL7R, LEF1, FFAR2, SP140, PVRIG, CEACAM8, RNASE2, CCR2, TLR7, AIM2, CD38, CHI3L1, CD3D, TRAT1, FCMR, SELL, GPR65, KYNU, IFI44L, PTPRCAP, NCR3, SOCS1, P2RY10, LY9, RSAD2, CD19, CCR7, KLRF1, DHX58, C3AR1, ZBP1, ITK, CCR3, NOD2, SH2D1A, PIK3IP1, HK3, CASP5, CD8A, KLRG1, GNLY, CD6, CD3E, CEACAM3, CD5, TCF7, PTGDR, CD2, IL2RB, SLAMF8, CD27, CD96, CXCR5, SKAP1, BCL11B, HSPA6, MMP9, FCER1A, CAMP, CD79A, CD7, APOL3, ETS1, TNFAIP6, IL1B, DGKA, CD247, SPOCK2
Column: Table_1.XLSX-Table_4-Gene
Caption: expression bead chip (Illumina, Inc, USA). The detailed sample information is given in the **Supplementary Material Table 1**  Click here for additional data file

Paper: PMC8859411
